Paper: PMC4817771
Source: Rummagene, which extracts columns of genes from supplementary tables. Genes are given as human symbols even where the study used another organism, and not in the table's order.

Column: supp_gr.196048.115_Supp_Tables_2-7.docx-2-Gene
Caption: Supplemental Material
Genes (27): ADAM17 CDH1 CHST5 CYP26C1 DAB1 DACT1 EPHB2 FAT1 FAT4 FRAS1 IFT172 MYO1C NDST2 NOTCH1 PAX6 PITRM1 PRPF8 RARG RPGRIP1 SALL3 SFRP2 SOX14 STRA6 TAMALIN TSHZ2 VAX2 VSX2

Column: supp_gr.196048.115_Supp_Tables_2-7.docx-3-Unnamed_0; supp_gr.196048.115_Supp_Tables_2-7.docx-3-ODA_n_48_chromosomes
Caption: Supplemental Material
Genes (7): FAT4 FRAS1 IFT172 NDST2 NOTCH1 PTCH1 RPGRIP1

Column: supp_gr.196048.115_Supp_Table_1.xlsx-Feuil1-Supplementary_Table_1_List_of_the_407_candidate_genes
Caption: Supplemental Material
Genes (406): ACVR1 ACVR1C ADAM17 ADAM23 ADH1A ALCAM ALDH1A1 ALDH1A2 ALDH1A3 ALDOA ALK ALX4 AP3B1 APBB1IP APLN ARR3 ASCL1 ATN1 ATOH1 ATOH7 ATOH8 ATP5F1C AXIN1 AXIN2 B3GLCT BARHL2 BCOR BEST1 BHLHA9 BHLHE22 BHLHE40 BMAL1 BMI1 BMP2 BMP4 BMP7 BMPR1A BMPR1B CASP3 CASP6 CASZ1 CDH1 CDH2 CDH20 CDIPT CDS1 CHD7 CHRD CHST15 CHST5 CNBP CPNE5 CRABP2 CRK CRMP1 CRX CRYAA CRYAB CRYBB2 CRYGA CRYGB CRYGD CRYGS CSMD1 CSNK1E CSPG5 CTNNBIP1 CYP1B1 CYP26A1 CYP26B1 CYP26C1 DAAM1 DAB1 DACH1 DACH2 DACT1 DBX1 DECR1 DECR2 DICER1 DIXDC1 DKK1 DKK2 DKK3 DMBX1 EBF1 EFHD1 EFNB1 EFNB2 EGR1 EHD1 EIF2AK3 ELF3 EMX1 EMX2 EN1 EN2 ENO2 EOMES EPHB2 ETV1 ETV6 EVX1 EXT1 EYA1 FAT1 FAT4 FBH1 FGF1 FGF10 FGF17 FGF18 FGF19 FGF2 FGF8 FGF9 FGFBP1 FGFR1 FGFR2 FGFR3 FIGN FKBP8 FMR1 FOXC1 FOXC2 FOXD1 FOXE3 FOXF1 FOXG1 FOXI3 FOXK1 FOXL1 FOXM1 FOXN2 FOXN3 FOXN4 FOXO3 FOXP1 FOXP2 FOXP4 FOXS1 FRAS1 FREM1 FREM2 FRS2 FUZ FZD10 FZD2 FZD3 FZD5 FZD7 FZD8 GAS1 GATA3 GBX2 GDF11 GDF2 GDF3 GDF6 GJA1 GJA3 GJA8 GJE1 GLI2 GLIPR1L1 GLIS3 GPC4 GPRC5A GPRC5C GRIP1 GULP1 HCCS HES1 HES2 HES5 HESX1 HEY2 HHEX HHIP HIC1 HMBOX1 HMGA1 HMGA2 HMX1 HOXA1 HRAS ID3 ID4 IFITM1 IFT172 IGDCC3 IGSF11 INPP5E INSM1 IRX3 ITGA3 JAG1 JMJD6 KIAA1586 KIF21A KLF6 LEF1 LEFTY1 LEFTY2 LGR5 LHX2 LIM2 LIX1 LMO2 LRP5 LRP6 LRRTM4 MAB21L1 MAB21L2 MACROD2 MAF MAP3K1 MAPK1 MARCKSL1 MEGF9 MEIS1 MEIS2 MEIS3 MFRP MIP MITF MMP9 MSI1 MSX2 MVP MYO1C NAT2 NDST1 NDST2 NDST3 NET1 NEUROD1 NEUROG2 NGFR NKX2-8 NLK NNAT NOG NOTCH1 NOTCH4 NPM1 NPTX2 NR0B1 NR2E1 NR2E3 NR2F1 NR2F2 NR4A1 NR5A2 NRP2 NRXN1 NRXN2 NTN1 NUDT11 OLFM3 OLFML1 OLFML2B OLIG1 OLIG2 OPTN OTX1 OTX2 P3H2 PAX2 PAX3 PAX6 PAX8 PBX4 PEA15 PFKP PFN2 PGAP1 PIP PITPNA PITRM1 PITX2 PITX3 PKNOX1 PKNOX2 PLCE1 PLXDC1 PLXNC1 PMEL PORCN POU2F1 POU5F1 PPP4C PRMT8 PROM1 PROX1 PRPF8 PRR15 PRSS56 PTCH1 PTCH2 PTK7 PTPN11 PYGO2 QPRT RAB23 RAB3GAP1 RAB3GAP2 RAC1 RARA RARB RARG RAX RBM17 RBP1 RELA RGS16 RGS2 RHOA RND2 RPGRIP1 RPSA RRH RTN4RL1 SALL3 SCUBE1 SEMA3E SEMA4C SEMA6A SEMA6D SERPINF1 SERTAD3 SEZ6L2 SFRP1 SFRP2 SFRP4 SGMS1 SHH SIX1 SIX3 SIX6 SKI SMAD4 SMO SMOC1 SOCS2 SOX1 SOX13 SOX14 SOX2 SOX21 SOX3 SOX4 SOX8 SOX9 SP1 SP3 SPINK1 SPOCK3 SRGAP3 ST6GAL2 STMN2 STMN3 STRA6 STX3 SULF1 SULF2 SUPT5H SV2C SYT9 TAMALIN TASOR2 TBX2 TBX20 TBX3 TBX5 TCF12 TCF3 TFAP2A TFAP2C TFE3 THBS1 TIMP3 TLE4 TLE5 TMX3 TNFRSF19 TRPM1 TSHZ1 TSHZ2 TSHZ3 TWSG1 UNC5A UNC5B VAX1 VAX2 VSX1 VSX2 WNT1 WNT2B WNT7A WNT7B WNT8B YWHAE ZFP42 ZIC1 ZIC5

Column: supp_gr.196048.115_Supp_Table_1.xlsx-Feuil1-Unnamed_2
Caption: Supplemental Material
Genes (96): ACVR1 ADAM17 ADH1A ALDH1A3 BEST1 BMP2 BMP4 BMPR1A CDH1 CDH2 CRX CRYAA CRYAB CRYGA CRYGB CRYGD CRYGS CYP1B1 DACH1 DECR1 EBF1 EFNB2 EHD1 ELF3 FGF1 FGF2 FGFR3 FOXC2 FOXD1 FOXE3 FOXF1 FOXL1 FOXM1 FOXN2 FOXS1 FREM1 FZD5 GJA3 GLIS3 HES1 HHEX HMGA1 HMGA2 IFITM1 IGDCC3 INPP5E ITGA3 JMJD6 KIF21A LEFTY1 LIX1 LMO2 MACROD2 MAP3K1 MEGF9 MMP9 NDST1 NEUROD1 NKX2-8 NOTCH1 NR5A2 OPTN PAX3 PITPNA POU2F1 POU5F1 PRDM5 PRPF8 PTPN11 RELA RGS2 RND2 RPGRIP1 RPSA SEMA3E SEMA4C SEMA6A SERPINF1 SGMS1 SIX1 SIX3 SIX6 SMAD4 SMO SRGAP2 ST6GAL2 STMN2 STX3 TASOR2 TBX3 TBX5 TMX3 TRPM1 TSHZ1 TSHZ3 WNT2B
